Paper: PMC3293830
Gene lists read by software from the paper's tables and supplementary files (Rummagene). Names were converted to human gene symbols, whatever the organism studied; row order is not kept.

Column: pone.0032602.s002.doc-0-Gene
Caption: specific genes and the putative promoter regions of two intergenic miRNAs (Mir183 and Mir184) (**Tables S2**)  Human Bisulfite Sequencing Primers. (DOC)  Click here for additional data file
Genes (5): RHO, OPN1SW, RBP3, OPN1LW, OPN1MW

Column: pone.0032602.s001.doc-0-Gene
Caption: Assay Design Center (www.roche-applied-science.com) to span introns of RPB3, RHO, OPN1SW, OPN1MW, and OPN1LW (**Table S1**)  Human QPCR Primers. (DOC)  Click here for additional data file
Genes (6): RHO, OPN1SW, GAPDH, RBP3, OPN1MW, OPN1LW
